Paper: PMC7708322
Gene lists read by software from the paper's tables and supplementary files (Rummagene). Names were converted to human gene symbols, whatever the organism studied; row order is not kept.

Column: Table_2.xlsx-MGMs-M1-like_genes
Caption: from the Cistrome Project (http://cistrome.org/). The 130 MGMs and 318 TFs are listed in **Supplementary File 2**  List of MGMs and TFs in this research  Click here for additional data file
Genes (53): AK3, APOL1, APOL2, APOL3, APOL6, ATF3, BCL2A1, BIRC3, CCL15, CCL19, CCL20, CCL5, CCR7, CHI3L2, CXCL10, CXCL11, CXCL9, EDN1, FAS, GADD45G, HESX1, HSD11B1, IDO1, IGFBP4, IL12B, IL15, IL15RA, IL2RA, IL6, IL7R, INHBA, IRF1, IRF7, NAMPT, OAS2, OASL, PDGFA, PFKFB3, PFKP, PLA1A, PSMA2, PSMB9, PSME2, PTX3, SLC2A6, SLC31A2, SLC7A5, SLCO5A1, SPHK1, TNF, TNFSF10, VCAN, XAF1

Column: Table_2.xlsx-MGMs-M2-like_genes
Caption: from the Cistrome Project (http://cistrome.org/). The 130 MGMs and 318 TFs are listed in **Supplementary File 2**  List of MGMs and TFs in this research  Click here for additional data file
Genes (41): ADK, ALOX15, CA2, CCL13, CCL18, CCL23, CD302, CD36, CERK, CHN2, CLEC7A, CTSC, CXCR4, EGR2, FGL2, FN1, GAS7, HEXB, HNMT, HRH1, HS3ST1, HS3ST2, IGF1, LIPA, LPAR6, LTA4H, MAF, MRC1, MS4A4A, MS4A6A, MSR1, P2RY13, P2RY14, SELENOP, SLC38A6, SLC4A7, SLCO2B1, TGFBI, TGFBR2, TLR5, TPST2

Column: Table_2.xlsx-MGMs-density_of_macrophage
Caption: from the Cistrome Project (http://cistrome.org/). The 130 MGMs and 318 TFs are listed in **Supplementary File 2**  List of MGMs and TFs in this research  Click here for additional data file
Genes (33): ANOS1, APOE, ATG7, BCAT1, CCL7, CD163, CD68, CD84, CHI3L1, CHIT1, CLEC5A, COL8A2, COLEC12, CTSK, CXCL5, CYBB, DNASE2B, EMP1, FDX1, FN1, GM2A, GPC4, MARCO, ME1, MS4A4A, MSR1, PCOLCE2, PTGDS, RAI14, SCARB2, SCG5, SGMS1, SULT1C2

Column: Table_2.xlsx-TFs-ADNP
Caption: from the Cistrome Project (http://cistrome.org/). The 130 MGMs and 318 TFs are listed in **Supplementary File 2**  List of MGMs and TFs in this research  Click here for additional data file
Genes (317): AFF4, AR, ARID3A, ARNT, ASCL1, ASH2L, ATF1, ATF2, ATF3, ATF4, ATF7, BACH1, BACH2, BATF, BCL11A, BCL3, BCL6, BDP1, BHLHE40, BMAL1, BMI1, BRCA1, BRD1, BRD2, BRD3, BRD4, BRF1, BRF2, CBFB, CBX2, CBX3, CBX5, CBX7, CBX8, CDK2, CDK7, CDK8, CDK9, CDX2, CEBPA, CEBPB, CENPA, CHD1, CHD2, CHD7, CHD8, CIITA, CREBBP, CTNNB1, CUX1, DNMT1, DNMT3A, DYRK1A, E2F1, E2F3, E2F4, E2F6, E2F7, EBF1, EED, EGR1, EGR2, EHF, EHMT2, ELF1, ELF5, ELK1, ELK4, ELL2, EMX1, EOMES, EP400, EPAS1, EPO, EPOP, ERCC6, ERG, ESR1, ESRRA, ETS1, ETV1, EZH1, EZH2, FLI1, FOS, FOSL1, FOSL2, FOXA1, FOXA2, FOXK1, FOXM1, FOXO1, FOXO3, FOXP1, FOXP2, FOXP3, GABPA, GATA2, GATA3, GATA4, GATA6, GATAD1, GREB1, GRHL2, GTF2B, GTF2F1, GTF2I, H2AX, HCFC1, HDAC1, HDAC2, HDAC3, HDAC6, HEY1, HIF1A, HIRA, HNF1B, HNF4A, HNF4G, HOXA9, HOXB13, HOXB7, HOXC11, HOXC9, HSF1, HSF2, IKZF1, INTS11, IRF1, IRF3, IRF4, IRF5, JARID2, JMJD1C, JMJD6, JUN, JUNB, JUND, KAT2B, KAT5, KDM1A, KDM2B, KDM3A, KDM4C, KDM5A, KDM5B, KDM5C, KDM6B, KLF11, KLF4, KLF5, LEF1, LHX2, LIN9, LMNA, LMNB1, LMO2, LYL1, MAF, MAFF, MAFK, MAX, MAZ, MBD2, MBD3, MECP2, MED12, MEF2A, MEF2B, MEF2C, MEIS1, MITF, MXI1, MYB, MYBL2, MYC, MYH11, NANOG, NCAPG, NCOR2, NFATC1, NFE2, NFIC, NFYA, NFYB, NIPBL, NOTCH1, NR1H2, NR2C2, NR2F1, NR2F2, NR3C1, NR4A1, NR5A2, NRF1, NSD2, OGT, PAF1, PAX3, PAX5, PAX6, PBX1, PBX3, PDX1, PHF8, PIAS1, PML, POLR2B, POLR3A, POLR3D, POLR3G, POU2F1, POU5F1, PPARD, PPARG, PRDM1, PRKDC, RAG1, RARA, RARG, RB1, RBBP5, RBL2, RBP2, RBPJ, RCOR1, RELA, RFX2, RFX5, RING1, RNF2, RUNX1, RUNX1T1, RXRA, RXRG, RYBP, SALL4, SAP30, SCML2, SETDB1, SF1, SFMBT1, SFPQ, SIN3A, SIRT6, SIX5, SMAD1, SMAD2, SMAD3, SMAD4, SMARCA4, SMARCB1, SMARCC1, SMARCC2, SMC1A, SMC3, SNAI2, SNAPC2, SNAPC4, SOX17, SOX2, SOX4, SOX9, SP2, SPDEF, SPIB, SRC, SREBF1, SREBF2, SRF, SSRP1, STAT1, STAT2, STAT3, STAT4, STAT5A, STAT5B, STAT6, SUMO1, SUMO2, SUPT5H, TAF1, TAL1, TAT, TBL1XR1, TBP, TCF12, TCF21, TCF7, TCF7L1, TCF7L2, TEAD1, TEAD4, TERF1, TERF2, TET2, TFAP2A, TFAP2C, THAP11, TP53, TP63, TP73, TRIM28, TTF2, UBTF, USF1, USF2, VDR, VEZF1, WDR5, WWTR1, XBP1, XRN2, YAP1, YY1, ZBTB17, ZBTB33

Column: Table_4.xlsx-risk_cox_regression_analysis-id
Caption: The correlation between differentially expressed TFs and prognostic MGMs can be seen in **Supplementary File 4**  Correlation analysis of differential TFs on the prognosis MGMs  Click here for additional data file
Genes (12): CCL5, CYBB, GAS7, HS3ST1, IL2RA, INHBA, PDGFA, PTGDS, PTX3, RAI14, SLC2A6, TGFBI

Column: Table_4.xlsx-Correlation_analysis-TFs
Genes (6): EHF, EOMES, ETS1, FOXP3, SNAI2, STAT1

Column: Table_4.xlsx-Correlation_analysis-MGMs
Genes (7): CCL5, CYBB, HS3ST1, IL2RA, INHBA, PTGDS, TGFBI

Column: Table_3.xlsx-43_MGMs-ID
Caption: we extracted the differential gene expression profiles of 43 MGMs and 61 TFs ( **Supplementary File 3**)  The differential gene expression profiles of 43 MGMs and 61 TFs  Click here for additional data file
Genes (43): APOE, APOL1, APOL2, BCAT1, CA2, CCL20, CCL23, CCL5, CD36, CD68, CHI3L2, CHIT1, COL8A2, CTSC, CXCL10, CXCL11, CXCL5, CXCL9, CYBB, EMP1, FN1, GADD45G, GAS7, HS3ST1, IL15RA, IL2RA, IL7R, INHBA, IRF7, MSR1, OAS2, OASL, PCOLCE2, PDGFA, PSMB9, PTGDS, PTX3, RAI14, SCG5, SLC2A6, SLC7A5, SPHK1, TGFBI

Column: Table_3.xlsx-61_TFs-ID
Genes (61): AR, ARID3A, BRCA1, CBX2, CBX3, CBX8, CDK2, CENPA, DNMT1, E2F1, E2F7, EGR1, EHF, ELF5, EMX1, EOMES, EPO, ETS1, EZH2, FOS, FOXA2, FOXM1, FOXP3, GATA4, H2AX, HEY1, HIF1A, HOXA9, HOXB13, HOXB7, HOXC11, HOXC9, KAT2B, LHX2, LIN9, LMNB1, MAZ, MEF2B, MEF2C, MITF, MYBL2, MYH11, NCAPG, NR4A1, PAX5, PML, POU5F1, PPARG, PRKDC, RAG1, RXRG, SALL4, SNAI2, SOX17, SOX4, STAT1, STAT2, STAT4, TBL1XR1, TP63, TP73

Column: fonc-10-569002.nxml--Gene_symbol
Caption: TME through metabolism, inflammation, and immunosuppression, the risk coefficient of which is shown in **Table 2**  Functions of MGMs in the prognostic gene signaturesIL2RACCL5SLC2A6PTX3PDGFAINHBAHS3ST1TGFB1GAS7RAI14
Genes (10): CCL5, GAS7, HS3ST1, IL2RA, INHBA, PDGFA, PTX3, RAI14, SLC2A6, TGFB1
